Paper: PMC6619271
Gene lists read by software from the paper's tables and supplementary files (Rummagene). Names were converted to human gene symbols, whatever the organism studied; row order is not kept.

Column: GEPI-43-559-s001.docx-1-Locus
Caption: Supporting information  Click here for additional data file
Genes (22): TGFBR1 CFH ARHGAP21 CETP RAD51B C9 COL4A3 CIMIP1 MMP9 LIPC VEGFA ACAD10 SLC16A8 COL8A1 TNFRSF10A ABCA1 APOE CNN2 CFI TRPM3 C3 B3GLCT

Column: GEPI-43-559-s001.docx-3-3; GEPI-43-559-s001.docx-4-; GEPI-43-559-s001.docx-5-
Caption: Supporting information  Click here for additional data file
Genes (26): ACAD10 C3 CIMIP1 SLC16A8 CNN2 RNF144A RLBP1 ARHGAP21 COL4A3 CFH TGFBR1 NTN5 VEGFA B3GLCT RAD51B C9 LIPC MMP9 COL8A1 ABCA1 TNFRSF10A CFI TRPM3 FAM124B APOE CETP
